Paper: PMC3905875
Gene lists read by software from the paper's tables and supplementary files (Rummagene). Names were converted to human gene symbols, whatever the organism studied; row order is not kept.

Column: supp_gkt827_nar-01711-x-2013-File008.pdf-1-TranscripBon_Factor
Caption: Supplementary Data
Genes (57): FOXD1, CCNT2, ESR1, PAX2, NR4A2, NR0B1, NR1H4, JUND, PPARG, ZNF655, PAX5, TFAP2A, SMARCB1, FOSL2, THRA, SF1, PPARA, FOXA2, FOXJ3, HMGN3, GATA3, RORB, ESRRA, ZNF695, JUN, ID2, HNF4A, RXRA, FOSL1, ZNF71, SIRT6, NFE2, RORA, BACH2, RXRG, FOXA1, MAF, FOS, SP1, NFE2L2, ATF2, ESRRB, SMARCA4, FOXP2, NR4A1, NR2F2, NR6A1, ATF3, GATA2, SMARCC1, BCL11A, GATA1, NR2C2, ESR2, BACH1, TFAP2C, RARA
